Paper: PMC10698188
Gene lists read by software from the paper's tables and supplementary files (Rummagene). Names were converted to human gene symbols, whatever the organism studied; row order is not kept.

Column: 41598_2023_Article_46893.nxml--Gene
Caption: to various aspects of transcytosis, including the formation and stability of various vesicle subtypes (CAV**1**)  Proteins and protein complexes involved in the regulation of transcellular transport in ECsPLVAPCAV1CLTCDNM1 or DNM2FLOT1 or FLOT2MFSD2ANSFSNAP23PACSIN2VAMP2, VAMP3 or VAMP8
Genes (7): PLVAP, CAV1, MFSD2A, CLTC, PACSIN2, NSF, SNAP23

Column: 41598_2023_46893_MOESM1_ESM.docx-0-Human
Caption: 1a–c. Reduced NOS3 expression levels were maintained up to 96 h post-transfection (Supplementary Fig. **S4**)  Supplementary Information
Genes (30): NSF, NOS3, TJP1, FLT1, NOS2, CAV1, FLOT1, DNM1, HMBS, EDN1, CHD5, PLVAP, YWHAZ, DNM2, VAMP8, MFSD2A, NRP2, CLTC, FLT4, OCLN, PACSIN2, SNAP23, CTNNB1, FLOT2, NRP1, VAMP2, KDR, NOS1, VAMP3, CLDN5
